Paper: PMC11204139
Gene lists read by software from the paper's tables and supplementary files (Rummagene). Names were converted to human gene symbols, whatever the organism studied; row order is not kept.

Column: ijms-25-06640.nxml-Table_1-Gene
Genes (7): BAZ1A, ELAVL4, FGD4, MAP7D2, PIP4K2A, SNAP23, ZFP36L1
